Gene lists read by software from the paper's tables and supplementary files (Rummagene). Names were converted to human gene symbols, whatever the organism studied; row order is not kept.

Genes (6): ICAM1, CXCL12, CSF1, TIMP1, CXCL13, C5
Column: elife-30809-fig9-data1.xlsx-Sheet1-Unnamed_9
Caption: in WT mice, but these differences did not reach statistical significance (Figure 9a and **Figure 9—source data 1**)  Data of Cytokine and Chemokine expression in the OB and serum of WT, Cx3cr1−/− and PLX5622-treated mice

Paper: PMC5734876
